Paper: PMC12591165
Gene lists read by software from the paper's tables and supplementary files (Rummagene). Names were converted to human gene symbols, whatever the organism studied; row order is not kept.

Column: ADVS-12-e17848-s001.pdf-14-Protein
Genes (20): A2M, APOE, CD163, CTSB, CTSC, CTSD, F13A1, FTL, GPNMB, LCP1, LGALS1, MRC1, PEBP1, PFN1, PRDX1, PSAP, S100A4, SPP1, TMSB4X, VIM

Column: ADVS-12-e17848-s001.pdf-15-YWHAE
Genes (28): AIF1, ALDOA, ANXA5, B2M, C1QB, C1QC, CAPG, COTL1, CST3, CSTB, FCGBP, FKBP1A, FTH1, GAPDH, GSN, H4C16, IDH1, LAMP1, MDH1, PLTP, PPIA, PRDX6, S100A11, TPI1, TPM4, VAT1, VSIG4, YWHAZ
